Source: Rummagene, which extracts columns of genes from supplementary tables. Genes are given as human symbols even where the study used another organism, and not in the table's order.

Genes (28): ITGA2B, LTB4R, TNFRSF17, TLR7, ABL1, IFNG, TNFRSF21, ALOX15, ISG15, SMAD7, LTF, KIR3DL1, NLRP3, FURIN, CD3E, CCR1, IL17RA, STAT1, CAV1, APOBEC3G, ANPEP, EGF, CD86, CTSB, EGR1, PTGS2, CCL5, SLAMF7
Column: 12967_2020_Article_2456.nxml--Symbol
Caption: to a minimum, we only included one candidate per set in this panel (Table **6**)  Preliminary targeted panel—SARS biology relevance focusCD3EAPOBEC3GTLR7IFNGABL1KIR3DL1SMAD7TNFRSF21EGR1CAV1SLAMF7ALOX15CD86TNFRSF17ISG15CCR1STAT1EGFPTGS2NLRP3IL17RAITGA2BLTB4RANPEPCCL5FURINLTFCTSB

Paper: PMC7393249
